Paper: PMC13482824
Source: Rummagene, which extracts columns of genes from supplementary tables. Genes are given as human symbols even where the study used another organism, and not in the table's order.

Column: ERC-25-0342_supplementary_tables.xlsx-Supplementary_Table_5-Unnamed_2
Genes (37): PUS1, ZNF268, SLC15A4, RIMBP2, AACS, SFSWAP, TMEM132C, P2RX2, ZNF605, TMEM132B, EP400, ADGRD1, ZNF26, ZNF140, PIWIL1, FBRSL1, GLT1D1, PXMP2, UBC, NOC4L, TMEM132D, CHFR, ANKLE2, BRI3BP, STX2, DDX51, DHX37, ZNF10, PGAM5, RAN, POLE, FZD10, ZNF84, ULK1, GALNT9, GOLGA3, MMP17

Column: ERC-25-0342_supplementary_tables.xlsx-Supplementary_Table_5-Unnamed_3
Genes (5): SLC6A18, SLC12A7, CLPTM1L, TERT, SLC6A19

Column: ERC-25-0342_supplementary_tables.xlsx-Supplementary_Table_5-Unnamed_4
Genes (5): AMY2A, AMY1C, AMY1A, PRMT6, AMY1B

Column: ERC-25-0342_supplementary_tables.xlsx-Supplementary_Table_5-Unnamed_5
Genes (11): NBPF15, NBPF14, PPIAL4E, PPIAL4D, NBPF11, FCGR1A, GPHRB, PPIAL4C, PPIAL4A, PPIAL4F, H2BC18

Column: ERC-25-0342_supplementary_tables.xlsx-Supplementary_Table_5-Unnamed_6
Genes (13): PTGER4, FYB1, C9, RPL37, MROH2B, PRKAA1, C7, RICTOR, DAB2, C6, CARD6, PLCXD3, TTC33

Column: ERC-25-0342_supplementary_tables.xlsx-Supplementary_Table_5-Unnamed_8
Genes (279): ZNF805, ZNF444, DPRX, TTYH1, KLK15, TMEM238, ZNF473, ZNF160, CACNG7, TARM1, ZNF580, ZNF613, ZNF610, CD33, TNNT1, ZNF350, ZNF534, ZNF808, ZNF446, ZNF550, NLRP12, ZNF480, PRKCG, ZNF865, ZFP28, LAIR2, ZNF841, ZNF71, NLRP7, ZNF347, ZNF667, ZNF611, SBK3, C19orf81, GALP, TSEN34, ZNF324B, ZNF583, HSPBP1, IGLON5, ZNF584, LILRA6, FCAR, PPP2R1A, BRSK1, NKG7, ZNF320, LILRB1, ZNF773, ZNF264, MBOAT7, ZSCAN5A, ZNF671, NAPSA, KLK1, NLRP5, VN1R4, ZNF814, ZNF701, ZNF415, CTU1, ERVV-2, ZSCAN5B, ZNF211, UBE2S, ZNF784, TMC4, LILRA2, SLC27A5, SIGLEC9, SIGLEC16, ZNF418, ZNF836, ZNF586, ZNF816-ZNF321P, EPS8L1, SYT3, VSTM1, NUP62, MYADM, NDUFA3, NLRP4, ZNF816, KLK11, VRK3, PRPF31, GPR32, CEACAM18, ZIM2, ZNF543, A1BG, NLRP8, TMEM190, ZNF880, COX6B2, ZNF749, ZNF813, C19orf18, ZNF432, LILRB3, VN1R2, FIZ1, KIR2DL1, CHMP2A, ZNF417, LILRA4, ZNF419, ZNF582, IL4I1, ZNF497, KLK9, SIGLEC5, ZNF776, KLK2, TBC1D17, SIGLEC10, LENG1, TRIM28, ZSCAN1, ZNF577, AURKC, ZNF628, LRRC4B, ZNF548, ZNF766, ZNF8, VN1R1, ZSCAN22, MYBPC2, LILRB5, RPL28, KLK12, ZNF772, PTPRH, KIR2DL4, SHISA7, KLK4, TFPT, ZNF154, MZF1, CCDC106, DUXA, PPP1R12C, ZBTB45, ZNF615, EMC10, KLK8, FPR1, SIGLEC7, NAT14, ZNF587, ZNF329, MYH14, SIGLEC8, TMEM86B, ZNF549, ZNF83, KLK7, KMT5C, USP29, KLK5, ZNF525, KLK14, KLK3, KIR2DL3, ZNF28, PPP6R1, IL11, ZNF547, KCNC3, U2AF2, ZNF551, ZNF665, CLDND2, ZNF587B, ZIM3, LIM2, LILRB2, SSC5D, IZUMO2, ZNF134, ZSCAN4, ZNF606, ZNF761, ZNF835, ISOC2, ERVV-1, ZNF470, OSCAR, ZNF460, ZNF324, ZNF579, ZNF17, ACP4, ZNF256, SYT5, UBE2M, ZIK1, ZNF649, ZNF614, LENG9, ZNF837, LILRA3, CDC42EP5, ZNF845, ZNF274, DNAAF3, CNOT3, ZNF524, ZNF132, CLEC11A, ZNF765, TNNI3, SBK2, RDH13, ZNF471, SIGLEC12, SPACA6, ZNF175, ZNF530, ZNF135, GP6, KIR3DL3, FPR3, LAIR1, PEG3, ATF5, ZNF528, KLK10, HAS1, ASPDH, SIGLEC11, NLRP2, ZNF578, SIGLEC6, NLRP9, SIGLECL1, KLK6, ETFB, ZNF416, GARIN5A, JOSD2, ZNF544, RPS9, KLK13, CACNG6, ZNF331, LILRA1, ZNF304, NLRP13, SPIB, ZNF677, KIR2DS4, LILRA5, KIR3DL1, ZNF552, ZSCAN18, FPR2, NLRP11, POLD1, LENG8, TMEM150B, NR1H2, CACNG8, EPN1, SIGLEC14, ZNF600, RFPL4A, ZNF468, VSIG10L, KIR3DL2, NCR1, ZNF787, GARIN5B, LILRB4, ZNF581, RPS5, SHANK1, ZNF616

Column: ERC-25-0342_supplementary_tables.xlsx-Supplementary_Table_5-Unnamed_9
Genes (69): OPRL1, ZNF831, PPP1R3D, TCEA2, GMEB2, RGS19, MYT1, GID8, KCNQ2, LSM14B, NKAIN4, PHACTR3, ARFRP1, ZGPAT, MRGBP, PRPF6, EEF1A2, ABHD16B, SRMS, CDH4, SLC17A9, CHRNA4, UCKL1, ZNF512B, PSMA7, SAMD10, TPD52L2, RPS21, COL20A1, DNAJC5, LAMA5, SYCP2, EDN3, MTG2, BIRC7, ADRM1, CDH26, HRH3, SLC2A4RG, BHLHE23, DIDO1, TCFL5, ARFGAP1, COL9A3, OSBPL2, ZBTB46, OGFR, TNFRSF6B, SOX18, FNDC11, STMN3, FAM217B, C20orf204, PPDPF, HELZ2, RTEL1, PCMTD2, TAF4, GATA5, NTSR1, YTHDF1, LIME1, PTK6, SS18L1, RBBP8NL, SLCO4A1, NPBWR2, LKAAEAR1, CABLES2

Column: ERC-25-0342_supplementary_tables.xlsx-Supplementary_Table_5-Unnamed_11
Genes (121): AMH, MICOS13, PLK5, ZNF556, EEF2, ARRDC5, ANKRD24, TIMM13, IZUMO4, DAPK3, UBXN6, PLEKHJ1, DOHH, DOT1L, TLE2, GIPC3, GNA15, PLIN4, SAFB2, SH3GL1, MEX3D, TINCR, CREB3L3, NFIC, CSNK1G2, REEP6, MATK, RAX2, ZBTB7A, SPPL2B, CIRBP, STAP2, TMIGD2, ZNF57, DPP9, ZFR2, HMG20B, SAFB, ATCAY, PIAS4, MFSD12, PEAK3, PLIN3, YJU2, FEM1A, TEKTIP1, RPS15, TICAM1, EFNA2, APBA3, CACTIN, SMIM24, PCSK4, SIRT6, OAZ1, PTPRS, APC2, ATP8B3, TLE5, TJP3, GAMT, ADAMTSL5, SF3A2, SEMA6B, GNA11, ZNF554, NDUFS7, ADAT3, ZNF77, JSRP1, MKNK2, ONECUT3, DAZAP1, FAM174C, LINGO3, ATP5F1D, LMNB2, SHD, KDM4B, MBD3, MAP2K2, LSM7, DIRAS1, CHAF1A, REXO1, GNG7, TBXA2R, C19orf25, THOP1, ABHD17A, MIDN, KLF16, MRPL54, FZR1, ZNRF4, S1PR4, UQCR11, MYDGF, TMPRSS9, ZNF555, EBI3, PLIN5, NMRK2, SLC39A3, LRG1, CELF5, HDGFL2, MOB3A, UHRF1, NCLN, GADD45B, MPND, BTBD2, FSD1, SCAMP4, PIP5K1C, TLE6, SGTA, TIPE1, AP3D1, TCF3

Column: ERC-25-0342_supplementary_tables.xlsx-Supplementary_Table_5-Unnamed_12
Genes (66): BRAT1, CYP2W1, INTS15, AMZ1, OCM, AIMP2, FSCN1, DAGLB, LFNG, GRID2IP, PAPOLB, CYTH3, ZFAND2A, PSMG3, INTS1, MICALL2, GPR146, RBAK-RBAKDN, CARD11, FBXL18, CCZ1, RSPH10B, RAC1, MRM2, TTYH3, MAD1L1, PDGFA, MMD2, DNAAF5, ACTB, GPER1, UNCX, NUDT1, WIPI2, ELFN1, CHLSN, MAFK, RBAK, AP5Z1, GET4, CHST12, SLC29A4, ZNF853, SUN1, TNRC18, TMEM184A, SDK1, EIF2AK1, COX19, RADIL, KDELR2, IQCE, EIF3B, ZNF12, FAM20C, PRKAR1B, ZDHHC4, RSPH10B2, RNF216, FOXK1, GNA12, CCZ1B, SNX8, PMS2, ADAP1, USP42

Column: ERC-25-0342_supplementary_tables.xlsx-Supplementary_Table_5-Unnamed_13
Genes (129): S100A11, C1orf54, LYSMD1, H2BC21, PPIAL4D, NBPF10, TIPE2, PDZK1, MINDY1, ENSA, OTUD7B, H4C14, PRKAB2, POLR3C, SEC22B, VPS45, CDC42SE1, CERS2, OAZ3, LCE3C, TDRKH, LIX1L, HRNR, NBPF9, H2AC21, FMO5, LCE3E, RFX5, APH1A, GJA8, H3C15, SETDB1, H2AC18, POGZ, RBM8A, C1orf56, PEX11B, RPRD2, NBPF15, H2AC20, ANP32E, SRGAP2B, FCGR1A, RIIAD1, CA14, PLEKHO1, LCE5A, PSMD4, PPIAL4G, TCHHL1, CELF3, RNF115, ZNF687, ADAMTSL4, H4C15, BNIPL, CRCT1, FLG, H3C14, SCNM1, PRUNE1, CHD1L, TCHH, GPHRB, LCE3D, CD160, SV2A, SF3B4, NOTCH2NLA, ECM1, NBPF14, BCL9, THEM4, MCL1, SEMA6C, GABPB2, GOLPH3L, HORMAD1, PSMB4, CTSK, H3C13, C2CD4D, BOLA1, MRPL9, MTMR11, CRNN, TXNIP, PIAS3, ACP6, PDE4DIP, SELENBP1, ANKRD34A, NBPF11, H2BC18, ANXA9, CTSS, RUMY4, GPHRA, CGN, LINGO4, PPIAL4F, MRPS21, ITGA10, ARNT, POLR3GL, TUFT1, PI4KB, HJV, TARS2, S100A10, H2AC19, THEM5, VPS72, GJA5, TMOD4, PRPF3, CIART, RORC, PPIAL4A, ANKRD35, NUDT17, FLG2, RPTN, PPIAL4C, SNX27, TNFAIP8L2-SCNM1, PIP5K1A, MLLT11, PPIAL4E

Column: ERC-25-0342_supplementary_tables.xlsx-Supplementary_Table_5-Unnamed_15
Genes (276): KCNC2, LLPH, PTPRB, DTX3, RARG, PRIM1, XPOT, SP1, E2F7, SYT1, MBD6, INHBC, LRIG3, ITGA7, NAP1L1, LYZ, COQ10A, ATP23, CCDC59, ZDHHC17, SLC16A7, CAPS2, KRT1, INHBE, AVIL, TMTC2, HOXC5, RPL41, ERBB3, ATXN7L3B, ZNF740, MYG1, KRT18, HOXC4, MAP3K12, KRT3, OR6C68, DYRK2, BEST3, CPM, TARBP2, IFNG, KRT86, RAP1B, RPS26, AAAS, METTL25, RAB21, ZC3H10, KCNMB4, YEATS4, CAND1, ATF7, DCTN2, PPP1R1A, NCKAP1L, FAABTP, SHMT2, SMUG1, MARCHF9, TBC1D30, NEUROD4, FRS2, PFDN5, USP15, KRT72, AGAP2, PHLDA1, TESPA1, PAWR, KRR1, HOXC13, OR6C3, TNS2, IL26, PTPRR, SLC39A5, TRHDE, GLS2, CPSF6, GLIPR1L2, PTGES3, SLC61A1, KIF5A, IL22, HOXC6, HOXC10, NXPH4, DDIT3, HOXC8, RAB3IP, ZC3H11D, OR6C76, OR6C4, TAC3, NABP2, HSD17B6, THAP2, TSFM, CSRP2, IGFBP6, CALCOCO1, BAZ2A, OR6C2, GLIPR1L1, OR6C65, PTPRQ, SP7, AVPR1A, OR6C1, MYO1A, EEF1AKMT3, ZNF385A, NEMP1, HMGA2, STAT6, STAC3, KRT4, TBK1, R3HDM2, SMARCC2, RASSF3, KRT76, KRT77, KRT6C, ZBTB39, OTOGL, OR10P1, PRR13, TBC1D15, CCT2, LRP1, B4GALNT1, KRT73, KICS2, HELB, PIP4K2C, SUOX, KRT84, PAN2, OR6C75, KRT6B, CNOT2, RXYLT1, KRT8, ARHGEF25, NACA, METTL1, LRRIQ1, DGKA, PCBP2, SOAT2, TMTC3, RNF41, ITGB7, ZFC3H1, NUP107, RDH16, TIMELESS, TSPAN31, SRGAP1, KRT6A, BLOC1S1, KRT74, OR6C70, CTDSP2, HOXC11, KRT83, MMP19, GLI1, OS9, PMEL, MYF6, C12orf56, NFE2, KRT75, MIP, SPRYD4, DPY19L2, PDE1B, MON2, NAB2, IL23A, COXFA4L2, SAXO6, RBMS2, ORMDL2, HOXC12, NTS, AMHR2, ATP5F1B, CS, LGR5, RAB5B, SLC6A15, PPM1H, GDF11, ESYT1, COPZ1, SPRYD3, MYF5, SARNP, PYM1, CNPY2, PPP1R12A, LEMD3, STAT2, NPFF, KRT2, IKZF4, CDK4, DCD, LRRC10, NAV3, ARHGAP9, GLIPR1, GTSF1, PPFIA2, OR9K2, KITLG, OR6C74, KRT85, KRT79, CDK2, APOF, WIF1, GNS, CEP290, SLC35E3, ALX1, KRT71, CBX5, CSAD, MUCL1, OSBPL8, ACSS3, KRT7, GRIP1, KRT82, CYP27B1, GPR84, ACKR5, RLIG1, DNAJC14, MGAT4C, RDH5, KRT78, IRAK3, TSPAN19, ATP5MC2, MYL6B, MYL6, OR10A7, TPH2, PA2G4, TMT1B, EIF4B, ANKRD52, MSRB3, CD63, ESPL1, KRT81, RASSF9, HNRNPA1, KRT5, ITGA5, TMBIM4, MDM2, HOXC9, TAFA2, LACRT, SDR9C7, OR6C6, BBS10, TSPAN8, LIN7A

Column: ERC-25-0342_supplementary_tables.xlsx-Supplementary_Table_5-Unnamed_16
Genes (687): PLPPR2, OR1I1, CD22, PTGER1, ACSBG2, BEST2, ZNF726, CNFN, GDF15, PKN1, ANKRD27, LEUTX, KANK2, VAV1, SSBP4, FBXO27, POP4, ANGPTL8, ZNF570, OR10H2, OR7G3, MRPL34, CYP4F22, KRTDAP, CYP2A13, CCNP, PAK4, CPAMD8, ZNF792, ERF, MYO9B, ICAM3, HAPLN4, FBN3, EVI5L, ZNF493, OR7A17, MBD3L1, B9D2, FCGBP, PRR22, OR7C2, OCEL1, TUBB4A, GTF2F1, CIB3, TTC9B, UBA2, AP1M1, ZNF780A, CXCL17, SPC24, TMEM205, ELL, SPTBN4, NRTN, CLEC4M, PBX4, IFNL2, RAB3D, ANGPTL4, FUT3, ACTMAP, WDR88, MEGF8, TMEM161A, TSSK6, C19orf33, ZNF567, EIF3G, PSMD8, GCDH, DAND5, HNRNPUL1, RYR1, CERS4, HOMER3, VSTM2B, CYP2S1, FKBP8, OR7G1, CHST8, ZNF260, ATP4A, ZNF93, AP1M2, OR10H3, SHFL, MUC16, DLL3, ZNF506, FXYD3, MAG, LSR, SMIM7, CLEC17A, TMED1, MAN2B1, MLLT1, SIPA1L3, CALR, ARHGAP33, POLR2I, AKT2, PRAM1, ZNF345, FAM187B, C19orf38, GRAMD1A, CEP89, ZNF257, IQCN, SLC44A2, COMP, FFAR3, ARMC6, DDA1, ZNF208, CEACAM6, RINL, PPAN-P2RY11, WDR83OS, TSLIG3C, ZNF699, OR7G2, CATSPERG, FXYD5, ZNF714, MIA, CARM1, HNRNPM, DOCK6, ZNF433, CC2D1A, CAPN12, CASP14, CRLF1, FBXL12, ZNF708, RDH8, RLN3, UBA52, IGFLR1, LGI4, BORCS8, MVB12A, ZGLP1, CACNA1A, PEX11G, ASF1B, THAP8, FUT6, HNRNPL, SH2D3A, SUGP2, ZNF382, UPK1A, CDC37, LPAR2, ZNF724, ZNF823, APLP1, USE1, ELAVL1, SAMD4B, NXNL1, COPE, SLC35E1, ZNF564, SYNE4, DYRK1B, C19orf53, KIRREL2, MCEMP1, CERS1, ZNF181, TYK2, ANKLE1, DCAF15, USHBP1, ZNF653, KLF1, CCDC124, PPAN, SCGB2B2, ZNF429, CEBPG, ZNF69, ILF3, KXD1, SNAPC2, DEDD2, NR2F6, ZNF442, LRFN1, ZNF99, NUDT19, BCKDHA, ODAD3, ZNF101, C19orf44, LGALS13, OR7A10, ZNF490, SLC7A10, LGALS4, CCNE1, GPR108, PGLS, URI1, PSG7, ZNF491, ADGRE1, CYP4F11, MCOLN1, PRODH2, FFAR1, CD209, ARRDC2, CTXN1, YJU2B, GAPDHS, PRKCSH, SUGP1, AXL, CEBPA, PRX, RPL18A, ATG4D, GET3, IFI30, KCTD15, PDCD5, C19orf47, SLC25A42, ZNF540, NDUFA13, CRTC1, NIBAN3, NDUFB7, PSG4, HAUS8, GIPC1, JUND, LIN37, SLC25A23, PNPLA6, ALKBH6, REX1BD, COL5A3, OR10H5, FBXW9, CLIP3, STX10, CCDC159, ZNF85, PPP1R14A, MEF2B, DNAJB1, ZNF844, ZNF557, ZNF461, ICAM1, AKAP8L, PSG8, ZNF878, MED29, ZNF780B, ELAVL3, ISYNA1, EGLN2, ZNF709, ZNF625, SYDE1, SWSAP1, LSM4, TIMM50, MPV17L2, NPHS1, PSG2, ZNF675, ZBTB32, KRI1, ZNF729, S1PR2, NANOS3, KANK3, PSPN, UBL5, TMEM145, TDRD12, IFNL3, CYP4F3, INSL3, TYROBP, COLGALT1, ZNF333, LIPE, YJEFN3, CAMSAP3, ETV2, IL27RA, PSENEN, OR2Z1, MBD3L3, MAST3, YIF1B, RASAL3, PSG3, ZNF100, MAP3K10, CEACAM5, PLVAP, ZNF44, CIC, SAMD1, GATAD2A, ZFP82, C3, DNM2, ZNF627, KCNK6, POU2F2, BRD4, ZNF317, TNPO2, PIN1, ZNF91, XAB2, CLC, CYP2A7, EID2, ZNF790, ZNF43, HSPB6, SDHAF1, HACL2, CD70, ZNF430, ACTL9, ZNF177, MAU2, RAB11B, WDR62, ARHGEF18, ZNF98, SERTAD1, ZNF558, ZNF420, PIK3R2, NACC1, OLFM2, ZNF738, MRI1, TSPAN16, GPI, ATP1A3, FDX2, PDCD2L, ZFP14, MBD3L4, WDR87, ALKBH7, WDR83, VMAC, FCER2, CYP2B6, LGALS7, FAM32A, ZSWIM4, ZNF426, ADGRE3, PGLYRP2, UPF1, COX6B1, ACP7, U2AF1L4, LYL1, EPS15L1, CD320, ACTN4, TMEM91, ZNF626, BLVRB, MYO1F, BST2, ECSIT, PRKACA, RPS16, EXOSC5, ZNF571, SPINT2, LGALS14, SLC5A5, TRIP10, RNASEH2A, TNFSF9, CYP4F2, PLD3, OR10H1, SPRED3, ZNF574, ZFP30, DPY19L3, RGL3, NDUFA11, CYP2A6, ANGPTL6, PSMC4, ZNF585A, PSG5, ZNF14, PROSER3, RETN, TRMT1, GADD45GIP1, PCP2, LRRC25, RABAC1, ZNF30, KEAP1, ANO8, EIF3K, TNFSF14, ZNF829, OR7E24, PLEKHG2, TGFB1, BORCS8-MEF2B, ACER1, RAD23A, HAMP, DENND1C, ZNF529, TBCB, GARRE1, PSG6, CNN1, ZNF737, S1PR5, ZNF565, CAPNS1, ZNF676, CEACAM3, RFX2, GRIK5, P2RY11, ZNF443, OR7A5, ZNF383, OR7C1, RPS19, PEPD, ICAM5, ZNF136, ZNF439, F2RL3, ZNF431, EID2B, SUPT5H, ZNF569, MAP1S, ZNF560, INSR, ZNF492, CILP2, JUNB, HCST, CEACAM8, QTRT1, UNC13A, FBL, TIMM44, LRP3, MARCHF2, ZNF793, CATSPERD, PDE4A, RANBP3, SAXO5, EPOR, ZNF559-ZNF177, AKAP8, ARHGEF1, NCAN, SMARCA4, DUS3L, TSHZ3, ZNF799, SLC27A1, CEACAM21, LGALS7B, LGALS16, STXBP2, ZNF546, ZNF562, RFX1, C19orf12, NWD1, PODNL1, B3GNT3, COX7A1, HAUS5, DMAC2, NFKBIB, SIN3B, FARSA, RAVER1, CCL25, BABAM1, CCDC97, RFXANK, MRPS12, ZNF20, USF2, ZNF440, TRIR, MED26, ECH1, PSG11, ZNF763, RAB4B, PLEKHF1, DMKN, GDF1, DHPS, ZNF566, ZNF526, LRFN3, ZNF599, DNASE2, ZNF527, FBXO17, PALM3, GMIP, RBM42, ZNF414, DPF1, ZNF681, TEKTL1, RTBDN, SERTAD3, TECR, RPSA2, SLC25A41, OR1M1, FXYD1, KLF2, ZNF850, DMRTC2, SARS2, MAST1, LTBP4, CEACAM4, ZNF486, TMEM59L, GPATCH1, CHERP, NFKBID, PDE4C, OR7D2, ADAMTS10, PAF1, FXYD7, COQ8B, SYCE2, IFNL1, CAPS, KCNN1, TMEM147, PRDX2, ZNF121, ZNF266, NFIX, PRR19, ZNF607, FUT5, ZNF507, LRRC8E, ELOF1, ACP5, TPM4, ADGRL1, TIMM29, HOOK2, ADGRE2, ZNF563, MRPL4, RPS28, RASGRP4, IL12RB1, KLHL26, SBSN, GMFG, SHKBP1, B3GNT8, SIRT2, SNRPA, ZNF441, RGS9BP, DNMT1, YIPF2, TMEM221, PAFAH1B3, ZFP36, NUMBL, OR7D4, ZNF791, CALR3, NDUFA7, ZNF568, ZNF846, ZNF358, WTIP, ABHD8, ZNF146, MBD3L2, PGPEP1, CRB3, ZNF875, CEACAM7, CLPP, HIPK4, LDLR, ZNF561, GGN, ATP13A1, ERICH4, OR10H4, SYCN, ZNF573, CYP4F8, TMEM38A, UQCRFS1, MAP2K7, TM6SF2, ZNF254, PSG9, KHSRP, SLC1A6, HSH2D, CD79A, CYP4F12, CEACAM1, SCN1B, GSK3A, MBD3L5, NR2C2AP, FFAR2, RHPN2, RAB3A, ZNF253, LYPD4, NOTCH3, TRAPPC5, IER2, BRME1, CYP2F1, RAB8A, ZNF559, DDX49, FAAP24, CLEC4G, SELENOV, CDKN2D, ZNF536, HPN, SLC7A9, EPHX3, ZNF585B, ZNF302, DDX39A, LSM14A, PET100, WIZ, GTPBP3, FCHO1, JAK3, MAP4K1, ITPKC, PSG1, LONP1, NCCRP1, ZNF682, ZNF700, ZNF90, ICAM4
